Paper: PMC11261147
Source: Rummagene, which extracts columns of genes from supplementary tables. Genes are given as human symbols even where the study used another organism, and not in the table's order.

Column: mmc7.xls-dif_variable-Unnamed_1
Genes (19): CD151, MUC1, DSC2, PCDHA1, ALDH1A1, DSC1, BCAM, DPP4, CADM3, CDH2, TACSTD2, PROM1, CADM4, SIGLEC11, NGFR, ADIPOQ, KIT, TENM1, NT5E

Column: mmc8.xls-dif_variable_M1_vs_M0-Unnamed_1
Genes (46): ITGA8, CEACAM8, CLDN12, ICAM4, KIT, SIGLEC8, RETN, CXCL8, CLDN10, CEACAM3, TMEM204, CD24, PCDH1, CDH1, ITGA5, NECTIN4, ERBB2, ITGA2B, LAG3, CXCL16, MUC1, CXCR4, CTLA4, CDH3, ADAM10, ICAM2, CD9, ITGA1, CD274, AXL, CDH17, CDH13, IL1RAPL1, JAM2, CXADR, CDH5, SIGLEC11, L1CAM, CLMP, F11R, ICAM3, CLSTN1, CD33, DSG2, TACSTD2, CD22

Column: mmc11.xls-High_and_Low_Risk_dif_variable-Table_S7_Differentially_expressed_proteins_between_high-risk_and_low-risk_group; mmc11.xls-High_and_Low_Risk_dif_variable-Unnamed_1
Genes (104): CDH4, CD9, HAVCR2, CD33, CDH13, ITGAL, ADGRG1, ITGA2B, GPC1, VCAM1, LYN, CD24, CLDN4, CLMP, EPCAM, CD44, CDHR5, RETN, PCDHA1, DSG3, ICAM2, CXCR4, CLDN17, SELL, HEPACAM, ITGAM, ANXA1, ESAM, CCR6, CCR2, TICAM2, ICAM1, ICAM3, GSN, CDH3, ADIPOQ, LAMP1, CDH5, BOC, CEACAM4, IL6, MUC1, ILK, DSG4, JAML, ITGA9, CLDN12, LAMP2, FOLH1, CDH6, CLEC2A, DPP4, TENM2, ITGA8, CEACAM7, NECTIN1, ITGB7, JAM2, ITGB8, CDCP1, MMP9, ADAM10, CEACAM5, NECTIN4, GPA33, CXADR, CEACAM3, NTRK3, TPBG, CLDN3, MADCAM1, PCDHGC3, BCAM, ERBB2, F11R, CSPG4, CLSTN1, ITGAV, CLDN11, ITGA1, AXL, CXCL8, SIGLEC6, CEACAM1, CEACAM6, CD63, CDH17, PLAU, CXCL16, SIGLEC7, MUC19, NCAM1, CLDN8, CD27, NGFR, LGR5, PTPRJ, TMEM204, CPM, IL1RAPL1, PCDH8, DSC2, PROM1, CD274
